Source: Rummagene, which extracts columns of genes from supplementary tables. Genes are given as human symbols even where the study used another organism, and not in the table's order.

Genes (36): AIP ALK APC ATM AXIN2 BLM BMPR1A BRCA2 BRIP1 CASR CDH1 CDKN2A EGFR EPCAM ERCC5 ERCC6 FH FLCN KIT MSH2 MSH3 MSH6 MUTYH NBN NF1 PALB2 PMS2 PRKAR1A PTCH1 RECQL4 RET SDHA SMAD4 TP53 WRN XPC
Column: CNR2-7-e2118-s003.xlsx-Sheet1-Supporting_Table_1_Characteristics_of_53_detected_variants

Paper: PMC11129619
